Paper: PMC9357196
Source: Rummagene, which extracts columns of genes from supplementary tables. Genes are given as human symbols even where the study used another organism, and not in the table's order.

Column: cd-21-1273_table_s3_suppst3.xlsx-Top_50-2000-2022_QIAGEN_All_rights_reserved
Caption: Click here for additional data file
Genes (40): APP, CAB39L, CCND1, CEBPB, CLPP, COPS5, CPT1B, CST5, CTNNB1, E2F1, E2F4, EGFR, EIF2AK3, ERBB2, ESR1, HNF4A, IL4, INSR, KRAS, LARP1, MAP4K4, MAPT, MLXIPL, MYC, MYCL, MYCN, NFE2L2, NR4A1, POR, PPARA, PRL, PTEN, RICTOR, RRP1B, TGFB1, TLE3, TP53, UQCC3, XBP1, YAP1
